Paper: PMC8254167
Gene lists read by software from the paper's tables and supplementary files (Rummagene). Names were converted to human gene symbols, whatever the organism studied; row order is not kept.

Column: RMB2-20-267-s006.docx-0-Gene_Name
Caption: previously. 30 The list of primers used in this study are shown in Table **S1**  Table S1  Click here for additional data file
Genes (14): ACTB, MMP1, MMP2, MMP3, MMP7, MMP9, S1PR1, S1PR2, S1PR3, SPHK1, SPHK2, TIMP1, TIMP2, TIMP3
